Gene lists read by software from the paper's tables and supplementary files (Rummagene). Names were converted to human gene symbols, whatever the organism studied; row order is not kept.

Genes (11): AR, GNA14, GNG2, MRAS, POLR2L, PPARG, PPARGC1A, PPARGC1B, PRKACB, PRKD1, SRY
Column: 41598_2019_Article_43998.nxml--Symbol
Caption: expression profile. No miRNA differential expression was detected in the comparison between G2 vs G**1**  DE miRNAs in Group 4 vs Group 1 comparison predicted to target genes in the AR and PPAR signaling pathwaysPPARGC1BPPARGPPARGC1APRKACBPRKD1GNG2MRASPOLR2LGNA14SRYAR

Paper: PMC6584672
